Paper: PMC10303343
Source: Rummagene, which extracts columns of genes from supplementary tables. Genes are given as human symbols even where the study used another organism, and not in the table's order.

Column: 12885_2023_11075_MOESM1_ESM.docx-1-ABCB1
Caption: Moreover, data for 202 EOCRC patients from GSE4**1**  Additional file 1: Supplementary Figure 1. (A)HALLMARK and GO analysis of GSEA indentified cell cycle-associated genesets as the most enriched oncological signature of EOCRC cohort in GSE 41258 comparedwith the normal cohort. (B,C) Before(B) and after(C) batchprocessing of GEO sets. (D) GSVAanalysis indicating downregulation of 9 pathway in high-risk group compare withlow-risk group based on GO set. (E)Normal and colorectal cancer samples could be distinguish definitely by PCAanalysis accroding to the 4 cell cycle- related hub genes. Abbreviations: NES, normalized enrichment score; FDR, false discovery rate; PCA, principal component analysis; READ, rectal cancer;COAD, colon cancer; GSEA, Gene set variation analysisand gene set enrichment analysis; GSVA, Gene Set VariationAnalysis; EOCRC, early-onset colorectal cancer. Supplementary Table 1. Baselinecharacteristics of early-onset colorectal cancer. patients in the GEO and TCGAcohorts. Abbreviations: GEO, GeneExpression Omnibus database; TCGA, The Cancer Genome Atlas database. Supplementary Table 2. 98 commondifferentially expressed cell-cycle genes of early-onset colorectal cancer. Supplementary Table 3. Unicox genes of early-onset colorectal cancer. Supplementary Table 4. The sequences of qPCR primers
Genes (19): ANK3, AOC3, APPL2, ARID3A, ASNS, ASPM, ATAD2, AURKA, AURKB, BIRC5, BMP2, BMP4, BUB1, CCNB1, CCNO, CDC20, CDC25B, CDK1, CDKN3

Column: 12885_2023_11075_MOESM1_ESM.docx-1-CDT1
Genes (19): CENPE, CENPF, CENPN, CEP55, CFD, CGREF1, CKAP2, CKS2, COL7A1, DACH1, DLGAP5, DSCC1, ECT2, EDN3, EIF4EBP1, ENTPD5, ERCC6L, EREG, FANCI

Column: 12885_2023_11075_MOESM1_ESM.docx-1-FAP
Genes (19): FGFR2, FOXM1, GAS2, GDF15, GINS1, GINS4, GPSM2, HMMR, HPGD, HSPA2, IFIT1, INHBA, INSM1, KIF14, KIF20A, KIF23, KIF4A, KLF4, KLF9

Column: 12885_2023_11075_MOESM1_ESM.docx-1-KLK10
Genes (19): MCM10, MCM2, MELK, MET, MLXIPL, MSX2, MYC, NEK2, OLR1, PHLDA1, PLAU, PPP1R12B, PRKACB, PTP4A1, PTTG1, RAD54B, RCAN1, RECQL4, RFC3

Column: 12885_2023_11075_MOESM1_ESM.docx-1-RRM2
Genes (17): SFRP1, SHCBP1, SLC22A3, SLCO1B3, SMPD3, SOX4, SOX9, TIMP1, TMEM132A, TOMM34, TOP2A, TPX2, TRIP13, TUBAL3, UBE2C, UBE2S, WNT5A

Column: 12885_2023_11075_MOESM1_ESM.docx-2-Characteristics
Genes (23): AOC3, AURKB, BIRC5, CCNB1, CDC20, CDT1, CGREF1, EIF4EBP1, FAP, FOXM1, GINS1, GINS4, INHBA, KLF9, MCM10, MCM2, MELK, MLXIPL, MYC, OLR1, RECQL4, TUBAL3, UBE2S

Column: 12885_2023_11075_MOESM1_ESM.docx-3-Gene
Genes (5): CGREF1, GAPDH, INHBA, KLF9, MCM2
